Paper: PMC3030551
Gene lists read by software from the paper's tables and supplementary files (Rummagene). Names were converted to human gene symbols, whatever the organism studied; row order is not kept.

Column: v1.xml-Table_2-Gene
Genes (7): CHRNA10, CHRNA3, CHRNA4, CHRNA5, CHRNA7, CHRNB3, CHRND

Column: v1.xml-Table_4-Gene
Genes (6): CHRNA2, CHRNA4, CHRNA5, CHRNA7, CHRNG, IREB2
